Source: Rummagene, which extracts columns of genes from supplementary tables. Genes are given as human symbols even where the study used another organism, and not in the table's order.

Genes (1320): ABAT ABCA7 ABCC4 ABCE1 ABHD14B ABLIM1 ABLIM2 ACADM ACAP1 ACER3 ACHE ACIN1 ACOT7 ACOT9 ACP5 ACSBG1 ACSL6 ACTR3B ACVR2B ACVRL1 ADAM15 ADAM22 ADAM33 ADAMTS1 ADAMTSL2 ADAP2 ADCY8 ADGRE5 ADGRL2 ADI1 ADRB1 AFDN AFTPH AGPAT2 AHCYL2 AHNAK AK5 AKAP1 AKAP13 AKAP3 AKT3 ALDH1A1 ALDH1L1 ALDH2 ALDH9A1 ALDOC ALG11 ALKBH1 ALOX5 AMER2 AMOTL1 AMPH ANAPC5 ANGPTL7 ANKRD10 ANKRD13D ANKRD24 ANKS6 ANO7 ANP32B ANXA3 ANXA5 AP3B2 APBA2 APBB1 APLP1 APOC2 APOD APPBP2 ARF6 ARFGAP2 ARHGAP12 ARHGAP15 ARHGAP24 ARHGAP29 ARHGAP44 ARHGEF17 ARHGEF2 ARHGEF25 ARHGEF37 ARHGEF39 ARHGEF7 ARID4A ARID4B ARID5B ARL11 ARL15 ARL4A ARL5C ARL6 ARMCX3 ARMCX5 ARRDC3 ARRDC4 ARSG ASXL1 ATAD2B ATF4 ATG4D ATP1A3 ATP1B1 ATP6AP1 ATP6V1C1 ATP6V1G2 ATP8B4 ATRX AURKA AXL B3GALNT2 B3GALT6 B3GNT2 BAZ1A BAZ1B BBS10 BBS12 BCL10 BCL2L1 BCLAF1 BCO2 BEX2 BICRA BID BIRC2 BIRC3 BMI1 BMP1 BMS1 BNC2 BORCS6 BPTF BRD1 BRD4 BRD9 BTG1 BTG2 BUB1 C2 CACNA1S CADM1 CALB1 CALB2 CAMKK1 CAMKK2 CAMKV CAPG CARS2 CASK CASP8AP2 CASTOR1 CAV1 CAV2 CBR3 CBX7 CCAR1 CCDC125 CCDC166 CCDC66 CCDC8 CCDC88A CCL2 CCL3 CCL7 CCN1 CCNB2 CCNF CCNG2 CCNL1 CCNT1 CCR2 CD101 CD163 CD22 CD274 CD300LB CD300LD CD34 CD36 CD37 CD38 CD40 CD48 CD63 CD72 CD81 CD82 CD83 CD9 CDADC1 CDC14A CDC37L1 CDC42BPA CDC42EP1 CDC42EP3 CDCA8 CDK1 CDKN1B CEACAM1 CEBPB CEBPD CEBPG CECR2 CELF4 CEND1 CENPA CEP170B CEP350 CEP85 CEP89 CERCAM CERS4 CERS6 CERT1 CFL2 CFLAR CFP CHAF1B CHCHD10 CHD1 CHD9 CHEK1 CHIC1 CHIC2 CHKA CHKB CHN1 CHP2 CHRNA2 CHST1 CHST2 CHST7 CHST8 CIITA CITED2 CLASRP CLCF1 CLEC10A CLEC11A CLEC12A CLEC1A CLEC6A CLEC7A CLIP3 CLN5 CLN8 CLPX CLYBL CMPK2 CNKSR2 CNN2 CNNM4 CNOT12 CNOT4 CNR2 COA6 COG1 COL6A3 COLEC12 COPS7B CORO1B CORO2A COX6A2 CPE CPEB1 CPLX1 CPLX2 CPQ CPSF4 CR2 CRACR2B CREBZF CREG1 CRIP1 CRLF2 CRLF3 CSK CSNK1E CSPG5 CSRNP1 CSRP1 CTBS CTC1 CTNNA2 CTSB CTSO CTSS CTSZ CTXN1 CUL3 CUTC CX3CR1 CXCL10 CXCL12 CXCL16 CXCR4 CYB5R1 CYBB CYRIA CYSTM1 CYTH2 CYTIP D2HGDH DAAM1 DAB2 DAPK1 DAPP1 DCBLD1 DCLRE1C DDHD1 DDIT4 DDO DDOST DDX41 DDX46 DDX50 DENND3 DENND5A DENND5B DFFA DGCR8 DGKZ DHRS7 DHX9 DIDO1 DIMT1 DIRAS2 DLG5 DMRTB1 DNAJB13 DNASE2 DNM1 DOCK5 DOK2 DONSON DPEP2 DPP4 DPP7 DSCC1 DTD1 DTNA DTX2 DUOXA1 DUSP1 DUSP11 DUSP2 DUSP26 DUSP6 DYNLT2B DYRK2 E2F4 E2F5 E4F1 EAPP EBF3 ECT2 EDNRB EGFL7 EGLN3 EGR1 EIF1 EIF2AK4 EIF3A EIF4A2 EIF4E3 EIF4EBP2 EIF5A2 EIF5B ELAVL4 EMB EMILIN1 EMILIN2 EML2 EMP2 EMSY ENO2 EPB41L1 EPB41L3 EPHA2 EPM2AIP1 EPOR EPS15 EPS15L1 EPSTI1 ERGIC3 ERMN ESPL1 ESRRG ETAA1 ETS1 EXO5 EXOG EZH2 F10 F13A1 FABP3 FABP4 FADS3 FAIM2 FAM114A2 FAM120AOS FAM163B FAM181B FAM20C FAM222B FAM43A FAM89A FANCB FAT3 FBLIM1 FBXL14 FBXL16 FBXL20 FBXO2 FCRL1 FEZ1 FGF1 FGF12 FGF2 FGL2 FKBP1A FLOT1 FLOT2 FMN1 FN1 FNDC4 FNDC7 FOLR2 FOS FOSB FOXRED2 FRAT2 FRMD6 FUBP1 FUCA1 FUCA2 FXR1 FXR2 FYN FZD8 GAA GABRD GAD1 GAD2 GADD45A GADD45G GALC GALK1 GALNT12 GBA1 GBP6 GCA GCNT1 GCNT2 GDF11 GEM GFAP GFM2 GGNBP2 GIMAP4 GINS1 GLIPR2 GLTP GLUL GM2A GMFB GNA11 GNAI1 GNAO1 GNAT1 GNAZ GNG7 GNPTAB GOLGA4 GOPC GPBP1 GPER1 GPM6A GPR137C GPR141 GPR37L1 GPR65 GPR84 GPX3 GPX7 GRHL1 GSAP GSDME GSK3B GSTK1 GSTO1 GSTT1 GTPBP8 GZMA H1-2 H1-3 H1-4 H1-5 H2AC6 H2AC7 H2AC8 H2AX H3-3B H3C1 H3C4 H3C6 H3C7 H4C14 H4C16 H4C3 H4C4 H4C8 H4C9 HAAO HACD3 HAP1 HAUS2 HAVCR2 HCAR2 HEBP1 HECTD2 HEMK1 HEMK2 HEPACAM HEXA HJURP HLCS HLF HLX HMGB2 HMGN3 HPCA HPCAL4 HPN HPSE HS3ST3B1 HSP90AA1 HSPA12A HSPB1 HSPB3 HTRA3 HVCN1 ICE2 ICOSLG ID2 ID4 IDUA IER2 IER3 IER5 IFFO2 IFIT2 IFIT3 IFITM2 IFT52 IGF1 IGF2BP3 IGFBP5 IGSF10 IKBKG IL10RA IL1R1 IL2RB IL33 IL3RA IL6ST IL7R ILDR2 INA INPP5A INTS8 IP6K3 IRAK3 ISG15 ISG20 ITGA4 ITGAL ITGB2 ITGB7 ITM2B ITPR3 JAKMIP1 JAM3 JPH3 JPH4 JUN JUNB JUND KANSL2 KAT6A KCNA3 KCNC2 KCNC3 KCND3 KCNH7 KCNIP3 KCNJ10 KCNJ12 KCNJ9 KCNK12 KCTD10 KCTD18 KCTD20 KCTD9 KIF11 KIF20B KIF21A KIF22 KIF23 KIF4A KIF7 KLF10 KLF13 KLF2 KLF4 KLHDC4 KLHL13 KLHL18 KLHL23 KLK8 KLK9 KMT2A KMT2E KMT5A KMT5C KNL1 KRT10 L1CAM L3MBTL1 LACC1 LACTB LACTB2 LAG3 LAIR1 LAMP1 LAMP2 LAPTM4A LAT2 LAYN LBR LCOR LDHB LDLRAD3 LGALS1 LGALS3 LHFPL4 LIG4 LIPE LMBRD1 LMNA LOX LRGUK LRIF1 LRRC1 LRRC17 LRRC3 LRRC75A LRRC8B LRRC8C LSM14A LSP1 LTA4H LUC7L3 LY6K LY9 LYNX1 LYPD6 LYSMD2 LYVE1 LZTR1 M1AP M6PR MACROD1 MADCAM1 MAFB MAG MAGEH1 MAL MAN2B1 MAP1A MAP1B MAP2 MAP2K1 MAP3K20 MAP3K8 MAP4K1 MAP7D2 MAP9 MAPK10 MAPK12 MAPK14 MAPK8IP1 MAPKAPK3 MAPT MARK2 MASP1 MAZ MB21D2 MBLAC2 MCEMP1 MCL1 MCM2 MCM5 MCM7 MCTP1 MDM2 MDM4 MEF2C MEFV MEGF11 MELK MEOX1 METAP1 METRNL METTL27 MFAP3L MFGE8 MFSD1 MGST1 MIA2 MICAL1 MIDEAS MILR1 MKI67 MKRN3 MLC1 MLPH MMD MMP15 MMP2 MON2 MOSPD2 MPP2 MPP3 MPPED1 MPV17L MPZL3 MR1 MRAS MRC1 MRC2 MRPL48 MS4A14 MS4A4A MT3 MTCP1 MTHFSD MTMR14 MTSS2 MXD4 MYCL MYDGF MYMK MYO5A MYT1L N4BP2L1 NAALAD2 NAGA NAGLU NAP1L5 NAPSA NCALD NCBP2 NCEH1 NCKAP1 NCOA6 NCR1 NCS1 NDC1 NDN NDRG2 NDRG4 NECAB2 NEFL NEFM NEGR1 NEIL3 NEURL3 NEURL4 NFE2 NFIL3 NFKBIA NFKBID NFKBIZ NFYB NGEF NIBAN1 NID2 NIN NKG7 NKX6-2 NLRC5 NMNAT2 NNAT NOC2L NPC2 NPEPPS NR1I4 NR3C2 NR4A1 NRBP2 NRG2 NRGN NRIP1 NRIP3 NRSN1 NRXN1 NRXN2 NSG1 NSG2 NSUN6 NT5DC2 NUDT16 NUDT7 NXPE4 NXT2 OAF OAS2 OASL OAZ3 OCEL1 OCLN OMA1 OPLAH OSBPL1A OSBPL8 OSM OSTM1 OTUD1 OXCT1 P2RY2 PACSIN1 PADI2 PAK1 PANK1 PANK2 PAQR8 PARD3B PARS2 PCBP3 PCBP4 PCDHGA12 PCDHGA2 PCDHGA4 PCDHGB2 PCNP PCNX4 PCYOX1L PDCD1 PDE10A PDE8A PDGFC PDIA5 PDLIM2 PDZRN4 PEG3 PEPD PER1 PEX5L PF4 PFKFB3 PFKFB4 PGBD5 PGLYRP1 PHACTR3 PHACTR4 PHF24 PHF3 PHGDH PHIP PHLDA1 PHPT1 PHTF1 PHYH PHYHIP PHYHIPL PIAS1 PIBF1 PIGH PIGK PIP5K1A PKDCC PKIB PLA2G7 PLAAT3 PLAC8 PLBD2 PLCXD1 PLEK PLEKHG3 PLEKHG5 PLEKHH3 PLEKHM1 PLEKHO1 PLIN2 PLP1 PLPP2 PLPP6 PLTP PMAIP1 PMP22 PNMA8B PNPLA2 PNPLA3 PNRC1 POGLUT3 POMGNT2 POSTN PPCDC PPFIA2 PPM1D PPP1R15A PPP1R1B PPP2CB PPP2R2B PPP2R5A PPP4R2 PPP4R3A PPP4R4 PPT1 PRDM5 PRIM2 PRKAA2 PRKAR1B PRKCG PRKCZ PROM2 PROX1 PRPS1 PRR33 PRXL2B PSMB8 PSMB9 PSME1 PSTPIP1 PTCHD1 PTEN PTK2 PTPN11 PTPN2 PTPRCAP PTPRK PUS3 PUS7 PVALB PYCARD PYGL QDPR QRICH2 RAB15 RAB33B RAB36 RAB3B RAB3C RAB3IP RABEPK RABGAP1L RACGAP1 RAP1GAP RAPGEFL1 RAPH1 RAPSN RARA RASA1 RASGRP2 RBBP5 RBFOX3 RBM10 RBM17 RBM39 RBM6 RBMX RCAN1 RCAN2 RCBTB2 REEP2 RENBP REST RETREG1 REXO4 RGS1 RGS18 RGS2 RGS7BP RHOB RHOH RHOT1 RIC3 RIC8A RIOK3 RNASE12 RND2 RNF138 RNF144A RNF208 RNF38 RNF8 RNPC3 ROCK1 ROGDI RPAIN RPH3A RPIA RPL22L1 RPP38 RRM2 RSAD2 RSRP1 RTP4 RUMY1 RWDD3 RXRG RYK S100A11 S100A4 S100A6 S100B S1PR1 S1PR2 S1PR5 SAG SAMD1 SAMD9L SAP130 SAP30 SARM1 SART1 SCARF2 SCG3 SCHIP1 SCN1B SCOC SCPEP1 SCUBE1 SDC3 SDCCAG8 SDF4 SEC23IP SEMA3F SEMA6D SENP6 SERP2 SESTD1 SFI1 SFPQ SGCB SGIP1 SGK1 SGO1 SH2B1 SH2D6 SH3BGRL SH3BP1 SH3GL2 SH3PXD2B SH3RF1 SHE SHISA5 SIGIRR SIK1 SIMC1 SIRT2 SLAIN1 SLAMF6 SLAMF8 SLAMF9 SLC11A1 SLC12A5 SLC16A9 SLC17A7 SLC1A2 SLC22A17 SLC25A13 SLC25A19 SLC25A4 SLC25A43 SLC25A51 SLC2A10 SLC2A5 SLC2A6 SLC35A5 SLC35D2 SLC35E3 SLC39A11 SLC39A12 SLC39A4 SLC43A1 SLC4A3 SLC5A10 SLC7A11 SLC7A4 SMAD7 SMARCD2 SMC3 SMC4 SMC6 SMIM10L2A SMIM14 SMIM3 SMOX SNAP25 SNAPIN SNCA SNCB SNPH SNRNP48 SNRPN SNX10 SOCS3 SOX13 SOX4 SP100 SP110 SPACA6 SPARCL1 SPC25 SPEN SPHK2 SPN SPNS1 SPOP SPRED3 SPRY1 SRCIN1 SRGN SRRT SRSF1 SRSF2 SRSF4 SRSF6 SST ST14 ST6GALNAC5 ST8SIA6 STAP1 STARD3 STK17B STK26 STMN2 STMN3 STRN4 STX5 SULT4A1 SV2A SVIP SWT1 SYK SYN1 SYN2 SYNGR1 SYNJ2 SYP SYT1 SYT3 TAF13 TAF1A TAF4 TAF7 TAGAP TAGLN2 TAGLN3 TAL1 TANC1 TAOK1 TARDBP TBC1D31 TBC1D4 TBKBP1 TENT5A TEX10 TFEC TGFB3 TGM2 THBD THNSL1 THRB THRSP TIAM1 TIMD4 TIMELESS TIMM10B TIMP2 TIMP4 TJP3 TK2 TLE2 TLR2 TM6SF1 TMC7 TMCC2 TMEM100 TMEM140 TMEM17 TMEM204 TMEM205 TMEM240 TMEM35B TMEM44 TMEM50B TMEM51 TMEM65 TMEM71 TMEM80 TMEM82 TMF1 TNF TNFAIP2 TNFSF13B TNFSF8 TNS4 TOP1 TOP2A TOPORS TPBG TPCN1 TPM4 TPP2 TRA2A TRAF4 TRAK2 TRAPPC2 TREM1 TREM2 TREML4 TRIB1 TRIM11 TRIM33 TRIM37 TRIT1 TRPV4 TSC22D2 TSC22D3 TSC22D4 TSPAN17 TSPAN18 TSPAN32 TSPAN9 TSPO TSPYL4 TSR2 TTC14 TTC9 TTLL7 TTPAL TTYH1 TUBB3 TUBB4A TULP2 TXLNG TXNIP TYSND1 UAP1 UAP1L1 UBA5 UBAC1 UBC UBE2C UBE2E1 UBE2E2 UBE2G2 UBLCP1 UBN1 UBQLN2 UBTD1 UCHL1 UCK2 UGGT2 UNC119 UNC5A UPF2 UPK1B USP21 USP34 USP54 VAMP1 VAMP2 VANGL2 VAV3 VCAM1 VEGFA VGLL4 VIM VRK3 VSNL1 WDR26 WDR38 WDR41 WDR5B WDR77 WFIKKN1 WHAMM WNK1 WNK3 WSCD1 WTIP XKR6 XRCC3 YTHDC1 ZBP1 ZBTB25 ZBTB3 ZBTB46 ZBTB9 ZC3H12A ZC3H12B ZC3H13 ZC3H6 ZCCHC18 ZDHHC24 ZEB2 ZFAND2A ZFAND5 ZFP14 ZFP36 ZFP36L1 ZFP36L2 ZFP57 ZFR ZFR2 ZKSCAN2 ZRANB2 ZW10
Column: LSA-2019-00453_TableS9.xlsx-DEG_CX3CR1_seqr_KO_time_2movs1y-name

Genes (498): ABLIM1 ABLIM2 ACTR3B ADAM33 ADAMTS1 ADCY8 ADGRE5 ADGRL2 ADRB1 AFDN AHNAK AK5 AKAP1 AKT3 ALDH1L1 ALDOC AMER2 AMOTL1 ANGPTL7 ANKRD13D ANKS6 APBB1 APLP1 APOC2 ARHGAP15 ARHGAP29 ARHGEF39 ARL4A ARL5C ARRDC3 ARRDC4 ATP1A3 ATP1B1 AURKA BEX2 BMP1 BNC2 BTG2 BUB1 C2 CACNA1S CAV1 CAV2 CCDC125 CCDC66 CCDC8 CCL2 CCL3 CCL7 CCN1 CCNB2 CCNF CCR2 CD163 CD22 CD300LB CD300LD CD36 CD38 CD40 CD48 CDC42EP1 CDC42EP3 CDCA8 CDK1 CEBPB CECR2 CELF4 CENPA CEP170B CEP85 CERS4 CFP CHCHD10 CHIC1 CHN1 CHP2 CHST1 CHST2 CHST8 CIITA CITED2 CLEC10A CLEC11A CLEC12A CLEC1A CLEC6A CLIP3 COL6A3 COLEC12 COX6A2 CPE CPEB1 CPLX1 CPLX2 CPQ CR2 CRIP1 CRLF2 CSPG5 CTXN1 CUTC CXCL12 CXCR4 CYBB CYTIP D2HGDH DAAM1 DAB2 DAPK1 DDIT4 DDO DENND5B DIRAS2 DLG5 DMRTB1 DNM1 DOCK5 DOK2 DPEP2 DPP4 DSCC1 DUSP1 DUSP2 DUSP6 ECT2 EDNRB EGFL7 EGR1 EIF5A2 ELAVL4 EMB EMILIN1 EMILIN2 EML2 EMP2 ENO2 EPB41L3 EPM2AIP1 EPOR EZH2 F13A1 FABP3 FADS3 FAM181B FAM20C FAM43A FAT3 FBXL16 FEZ1 FGL2 FMN1 FN1 FNDC7 FOLR2 FOS FOSB FOXRED2 FRAT2 FRMD6 FYN FZD8 GABRD GAD1 GADD45A GADD45G GBP6 GDF11 GEM GLIPR2 GLUL GNAO1 GPER1 GPM6A GPR137C GPX3 GPX7 GRHL1 GSTT1 H1-2 H1-3 H1-4 H2AC6 H2AC7 H2AC8 H3-3B H3C4 H3C6 H3C7 H4C14 H4C16 H4C3 H4C4 H4C8 H4C9 HAP1 HCAR2 HECTD2 HMGN3 HPCA HPCAL4 HPSE HSPA12A HSPB1 ID2 ID4 IER2 IER3 IER5 IFIT3 IFITM2 IGF1 IGSF10 IL33 IL3RA ILDR2 INA ITGA4 ITGAL ITGB7 ITPR3 JPH4 JUN JUNB JUND KCNC2 KCNC3 KCNH7 KCNJ10 KCNJ12 KCNJ9 KCNK12 KCTD9 KIF11 KIF20B KIF22 KIF23 KIF4A KIF7 KLF13 KLF2 KLF4 KLK8 KNL1 KRT10 L1CAM L3MBTL1 LDLRAD3 LGALS1 LGALS3 LHFPL4 LOX LRGUK LRRC8B LRRC8C LUC7L3 LY6K LY9 LYSMD2 LYVE1 MADCAM1 MAGEH1 MAP1B MAP3K8 MAP4K1 MAP7D2 MAP9 MAPK12 MAPT MASP1 MB21D2 MCEMP1 MELK MEOX1 METRNL METTL27 MFAP3L MGST1 MKI67 MKRN3 MLPH MMP15 MPPED1 MPV17L MRC1 MS4A4A MT3 MYCL MYMK NAALAD2 NAP1L5 NAPSA NCALD NCKAP1 NDN NDRG4 NEFL NEGR1 NEIL3 NFE2 NFIL3 NFKBIA NFKBID NIBAN1 NID2 NNAT NR1I4 NR4A1 NRG2 NRGN NRIP3 NRSN1 NSG1 NSUN6 NXPE4 OAS2 OAZ3 OTUD1 P2RY2 PACSIN1 PANK1 PCBP3 PCDHGA2 PCDHGB2 PDCD1 PDE10A PDE8A PDGFC PDZRN4 PER1 PF4 PHF24 PHLDA1 PLA2G7 PLAAT3 PLAC8 PLCXD1 PLEKHG3 PLEKHG5 PLIN2 PLP1 PLTP PMAIP1 PNPLA3 PPP1R15A PPP1R1B PRDM5 PRKAA2 PRKAR1B PRKCZ PROM2 PROX1 PRR33 PSTPIP1 PTK2 PTPRCAP PYGL RAB36 RACGAP1 RAP1GAP RAPGEFL1 RAPH1 RARA RASGRP2 RBFOX3 RCAN1 RCAN2 RGS1 RGS18 RGS7BP RHOB RIC3 RND2 RNF208 RPH3A RPIA RRM2 RSAD2 RSRP1 RUMY1 RXRG S100A11 S100A4 S100A6 S100B S1PR2 S1PR5 SAG SAMD9L SAP30 SCHIP1 SCUBE1 SDC3 SEMA6D SESTD1 SGCB SGK1 SGO1 SH3BGRL SH3GL2 SH3PXD2B SH3RF1 SHE SIGIRR SIK1 SLAMF9 SLC16A9 SLC1A2 SLC25A13 SLC2A10 SLC2A6 SLC39A12 SLC43A1 SLC4A3 SLC5A10 SLC7A4 SMC4 SNAP25 SNCB SNPH SNRPN SOCS3 SOX13 SPC25 SPN SPRED3 SRSF6 ST14 ST8SIA6 STAP1 STK26 SULT4A1 SYN1 SYN2 SYP SYT1 SYT3 TAF1A TAF4 TAGAP TAGLN3 TAL1 TANC1 TBC1D4 THBD THNSL1 THRB TIAM1 TIMD4 TJP3 TMEM205 TMEM240 TMEM51 TNF TNFSF13B TNFSF8 TOP1 TOP2A TPBG TRA2A TRAF4 TREML4 TRIB1 TRPV4 TSC22D3 TSPAN17 TSPYL4 TTLL7 TTPAL TTYH1 TUBB4A TULP2 UBC UBE2C UBE2E2 UCHL1 UCK2 UNC119 UNC5A UPK1B VAV3 VEGFA VIM VSNL1 WDR38 WFIKKN1 WNK3 WSCD1 XKR6 ZBTB46 ZC3H12A ZC3H13 ZCCHC18 ZFP36 ZFP36L1 ZFP57 ZFR2 ZKSCAN2
Column: LSA-2019-00453_TableS9.xlsx-BaseMean_4_FC_30-name

Genes (1373): A2M ABCA2 ABCA5 ABCC9 ABLIM1 ABLIM2 ACAP1 ACBD4 ACE ACKR3 ACTB ACTR3B ACYP1 ADAM19 ADAM22 ADAM33 ADAMTS10 ADAR ADCY8 ADGRE5 ADORA1 ADPRM ADRB1 ADTRP AFDN AGBL3 AHNAK AHNAK2 AIM2 AK6 AKAP1 AKAP8L ALDH1A3 ALDH1B1 ALDH1L1 ALG13 ALKBH1 ALMS1 AMOTL1 ANAPC10 ANGPTL2 ANGPTL3 ANGPTL7 ANKRD13D ANKRD16 ANKRD23 ANKRD28 ANKRD52 ANKRD55 ANKS3 ANKS6 ANP32A ANXA1 ANXA2 ANXA5 APBB1 APH1A APOC1 APOC2 APOE APOLD1 APOO AQP9 ARG2 ARGLU1 ARHGAP15 ARHGAP24 ARL1 ARL5C ARMC3 ARPC5L ARRDC3 ARRDC4 ASNS ASPRV1 ASS1 ATF3 ATP10A ATP1A1 ATP1A3 ATP5F1C ATP5F1E ATP5IF1 ATP5ME ATP5MG ATP5MK ATP6V0B ATP6V0E2 ATP8B1 ATP8B4 AXL B3GNT7 B3GNT8 B9D1 B9D2 BBIP1 BBS12 BCL10 BCL6B BCL9 BEX3 BLOC1S2 BLTP3A BMF BMP1 BMX BNC2 BRDT BRF1 BST1 BTG2 BTG3 BUD31 C1D C4B C5AR1 CACNA1F CACNA1S CACNB4 CADM1 CALB1 CALM3 CALML4 CAMKK1 CAMP CAPG CAPN1 CARD9 CASP12 CATIP CATSPER2 CAV1 CBX5 CCDC107 CCDC125 CCDC163 CCDC28A CCDC8 CCDC88C CCDC90B CCK CCL24 CCL25 CCL3 CCL4 CCL8 CCN1 CCND1 CCR1 CCR2 CD151 CD163 CD177 CD200R1 CD22 CD24 CD274 CD276 CD300E CD300LD CD302 CD36 CD4 CD44 CD55 CD7 CD72 CD81 CDC34 CDC42EP1 CDC42EP3 CDHR4 CDK18 CDK5RAP1 CDKN1A CDKN1C CDKN2C CDPF1 CDYL2 CEBPE CEBPZOS CECR2 CELF4 CENATAC CEND1 CENPA CENPF CENPW CEP170B CEP20 CEP72 CEP85 CEP95 CERS4 CETN3 CFAP45 CFP CH25H CHAF1B CHCHD1 CHCHD10 CHD9 CHEK1 CHIC1 CHIC2 CHKB CHMP4C CHST1 CHST11 CHST2 CHST8 CHTF8 CHURC1 CIAO2A CIB1 CIBAR1 CIRBP CKLF CKS2 CLASRP CLEC10A CLEC12A CLEC1A CLEC4D CLEC4E CLEC6A CLEC7A CLIC6 CLIP3 CLMP CLU CMC4 CNDP2 CNIH4 CNN2 CNN3 COA3 COA4 COL6A3 COL8A2 COL9A3 COMMD2 COMMD6 COPS5 COPS9 CORO2A COTL1 COX14 COX16 COX19 COX4I1 COX6A2 COX6B1 COX6C COX7A2 COX7B COX7C COXFA4 CP CPEB1 CPLX1 CRACR2B CREB3L1 CREBL2 CRIP1 CRISPLD2 CRLF2 CRTC1 CSF1 CSPG4 CST7 CTIF CTSE CTSW CTSZ CUX2 CXCL10 CXCL12 CXCL13 CXCL14 CXCL16 CXCR2 CXCR4 CYB561 CYB5R3 CYFIP2 CYP27A1 CYRIA CYTIP DAB2 DALRD3 DAND5 DBI DBNDD2 DCDC2B DCLRE1B DCTPP1 DCUN1D5 DDB2 DDIT4 DDO DDR1 DDX17 DENND5B DFFB DGKG DHRS7B DHX35 DHX9 DIMT1 DIRAS2 DLG5 DMAC1 DMRTB1 DMWD DNAJC15 DNAJC24 DNM1 DOCK5 DOK2 DPEP2 DPH3 DPM3 DPP4 DPY30 DQX1 DRC7 DTL DTX3L DUSP1 DUSP2 DUSP5 DYNC1H1 DYNLT2B DYNLT4 DZANK1 EBAG9 ECSCR EDNRB EEF1AKMT1 EFCAB7 EFNA5 EFR3B EGFL7 EGLN3 EGR1 EGR2 EHD1 EIF3H ELAC1 ELOF1 ELOVL7 EMB EMG1 EMILIN1 EMILIN2 EMP2 ENPP2 EPB41L1 EPB41L3 EPHA2 EPHX1 EPN3 EPOR EPS8 ESRRG ETFBKMT ETV3 EZH2 EZR F10 F13A1 F3 F5 FABP4 FABP5 FADS3 FAHD2A FAM149A FAM151B FAM181B FAM193B FAM20C FAM229B FAM43A FAR2 FAS FASTKD2 FAT3 FAU FBLIM1 FBXL4 FBXO24 FBXW9 FDXACB1 FEM1C FGD6 FGL2 FICD FILIP1L FKBP11 FKBP1B FLNB FLT1 FLT3 FMC1 FN3K FNDC7 FOLR1 FOLR2 FOS FOSB FPR1 FPR2 FRAT2 FRMD6 FTH1 FXYD1 FXYD5 FYN FZD7 FZD8 G0S2 GAA GABARAPL2 GABBR1 GADD45A GADL1 GAPT GBP2 GBP6 GCA GCNT2 GDA GDF11 GDF15 GDF3 GDI1 GFAP GGH GIMAP4 GIN1 GJA5 GLIPR2 GLRX3 GLTP GM2A GMPR2 GNAZ GNG10 GNG3 GNGT2 GP9 GPC2 GPCPD1 GPNMB GPR132 GPR141 GPR162 GPR171 GPR65 GPR84 GPX1 GPX3 GPX4 GPX7 GSG1 GSPT2 GSTK1 GSTT2 GTF2A2 GTF2H5 GTPBP6 GUCA1A GUCA1B GZF1 GZMA GZMB H1-0 H1-2 H1-3 H1-4 H1-5 H2AC6 H2AC7 H2AC8 H2AZ1 H2BC11 H3-3A H3-3B H3-5 H3C1 H3C4 H3C6 H3C7 H4C14 H4C16 H4C3 H4C4 H4C8 H4C9 HACL1 HAGH HAP1 HCAR2 HCN2 HCST HDC HDGFL3 HEBP2 HECTD2 HELZ2 HEMK1 HEPACAM2 HINT1 HINT3 HLF HMGB2 HMGCL HMGN3 HNRNPDL HOPX HP HPCA HPGD HPN HPRT1 HPSE HS3ST2 HS3ST3B1 HSCB HSD11B1 HSPA12A HSPB1 HSPE1 HTRA3 HYAL1 ICA1 ID1 ID2 ID3 IER2 IER3 IER5 IFI44 IFIT1 IFIT2 IFIT3 IFITM1 IFITM10 IFITM2 IFRD1 IGF2 IGF2BP3 IGFBP2 IGSF10 IGSF8 IHO1 IKZF3 IL12RB2 IL17RC IL18 IL18BP IL1B IL1R1 IL1R2 IL1RN IL27 IL2RB IL2RG IL36G IL3RA IL6 IL7R ILDR2 IMMP1L ING2 ING4 INTS6L IQGAP1 IQGAP2 IRAG1 IRF7 ISCA2 ISG15 ITGA4 ITGAL ITGAX ITGB1BP1 ITGB3BP ITGB7 ITPR3 IVNS1ABP IZUMO4 JAML JMJD4 JMJD7 JPH3 JUN JUNB JUND KANSL2 KAT8 KBTBD12 KBTBD3 KCNA3 KCNAB2 KCNC2 KCND3 KCNE2 KCNH4 KCNIP3 KCNJ10 KCNJ12 KCNJ13 KCNJ16 KCNJ2 KCNJ9 KCNK1 KCTD14 KCTD9 KIAA1217 KIF1A KIF1B KIFC2 KL KLF15 KLF2 KLF4 KLHDC8B KLK8 KLRD1 KLRG2 KLRK1 KMO KRT10 KRT18 KRT80 L1CAM LAG3 LAGE3 LAMB2 LAMC1 LAMTOR5 LBP LCK LCN2 LDLRAD3 LENG9 LGALS1 LGALS3BP LGALS4 LHFPL4 LILRA6 LIPT2 LMNA LOX LPL LRATD1 LRG1 LRGUK LRIG1 LRP1 LRRC1 LRRC17 LRRC3 LRRC34 LRRC8C LRRK2 LSM14B LSM3 LSM5 LSM7 LSP1 LSR LTB4R LTF LY6K LY6S LY9 LYPLAL1 LYRM1 LYSMD2 LYVE1 LYZL4 MACROD2 MADCAM1 MAFF MAGEH1 MAGOH MALSU1 MANEAL MAOB MAP3K8 MAP9 MAPK12 MAPK13 MAPK8 MARCKSL1 MASP1 MATK MAX MB21D2 MBIP MCC MCEE MCEMP1 MCM2 MCM6 MCTS2 MCUB MED21 MED30 MED31 MED6 MED7 MEFV MEMO1 MEOX1 MEST METAP1D METRNL METTL23 METTL25B METTL5 MFGE8 MGST1 MGST2 MICOS10 MICU3 MIIP MKKS MKRN3 MKS1 MLLT6 MLPH MMP12 MMP14 MMP2 MMP8 MMP9 MOB4 MPC1 MPC2 MPEG1 MRC1 MRC2 MRGBP MRGPRE MRPL13 MRPL14 MRPL17 MRPL20 MRPL24 MRPL33 MRPL41 MRPL46 MRPL53 MRPL54 MRPL57 MRPS11 MRPS16 MRPS17 MRPS18C MRPS22 MRPS24 MRPS28 MRPS33 MRPS35 MRPS6 MS4A7 MSRB1 MSX1 MT-CO1 MT-CO2 MT-ND1 MT-ND3 MT3 MTERF3 MTHFS MTRF1 MUTYH MX1 MXD1 MYADML2 MYC MYCL MYMK MYO10 MYO1D MZT1 N4BP2L1 NAA16 NAA38 NAALAD2 NADSYN1 NAP1L5 NAPSA NAT14 NBL1 NCDN NCEH1 NCR1 NDRG1 NDRG4 NDST1 NDUFA3 NDUFA6 NDUFA7 NDUFAF2 NDUFAF5 NDUFAF6 NDUFB2 NDUFB4 NDUFB6 NDUFB8 NDUFB9 NDUFS4 NDUFS6 NEB NECTIN4 NEDD9 NEFL NES NET1 NEURL1B NFE2 NFKBIA NFKBIZ NHEJ1 NIBAN1 NIT2 NKG7 NLGN2 NLRC4 NLRC5 NLRP12 NME2 NME3 NMNAT1 NOP10 NOTCH2 NOXO1 NPM3 NPTXR NQO1 NR1D2 NR1I4 NR2F6 NR4A1 NR6A1 NRARP NRG2 NRGN NRIP3 NSG1 NSMCE1 NSUN6 NT5DC1 NT5E NUDCD2 NUDT14 NUP210 NUP210L NUP37 NUP88 NXPE4 OAS2 OASL OCIAD2 OCLN ODF2L OLR1 OPLAH ORC4 OSGIN1 OSTC OTUB2 OXLD1 OXNAD1 P2RY2 PADI2 PADI4 PALM PAM16 PAQR8 PARD6A PARP14 PARPBP PCBD2 PCBP3 PCDHGA1 PCDHGA2 PCDHGA3 PCDHGA4 PCDHGB2 PCOLCE PCP4L1 PDCD1 PDCD10 PDE10A PDE1B PDE4B PDLIM1 PDLIM7 PDXK PDZK1IP1 PDZRN4 PEAR1 PEG3 PELP1 PER1 PET100 PF4 PFDN1 PFDN4 PFDN5 PFKFB3 PFKL PFKP PGLYRP1 PHYHD1 PHYKPL PI16 PIANP PIGF PIGP PIGT PIGX PIM1 PLA2G7 PLAC8 PLAUR PLBD1 PLBD2 PLD3 PLEKHG1 PLEKHG3 PLEKHG5 PLK2 PLK3 PLP2 PLPP2 PLTP PLXNA1 POLR1D POLR2K POLR3GL POMGNT2 POP5 PP2D1 PPARG PPCDC PPIH PPP1R15A PPP1R1B PRDM5 PRDM9 PRDX2 PRF1 PRICKLE2 PRKAA2 PRKAR1B PRKAR2B PRKCQ PRKCZ PRKRA PRLR PROM2 PRPF8 PRR33 PSMA3 PSMA5 PSMA6 PSMA7 PSMD14 PSMG4 PSTK PSTPIP2 PTAR1 PTCHD1 PTGDS PTGER4 PTGIR PTK2 PTPN18 PTPN2 PTPN7 PTPRG PTS PUS3 PXDC1 PXYLP1 PYGL PYROXD2 QPCT RAB36 RAB44 RAB7B RAB9A RABEPK RAC3 RAI14 RALY RAMP1 RAPGEFL1 RAPH1 RARA RASGRF2 RASGRP2 RBBP4 RBM7 RBP1 RBPMS RCCD1 RCHY1 RCN1 RDH5 RFESD RFLNB RFTN1 RGS1 RGS11 RGS18 RGS7BP RHOB RHOU RHPN2 RIC3 RIMS3 RIPOR2 RMDN1 RMP64 RNASE12 RNASEL RND3 RNF138 RNF141 RNF144A RNF157 RNF213 RNF25 RNF7 ROMO1 RPA3 RPAIN RPL10 RPL13A RPL17 RPL19 RPL22L1 RPL24 RPL27 RPL27A RPL32 RPL34 RPL35 RPL35A RPL36 RPL36AL RPL39 RPL41 RPL9 RPP30 RPS10 RPS11 RPS12 RPS13 RPS14 RPS15A RPS16 RPS18 RPS21 RPS24 RPS27 RPS27A RPS27L RPS3 RPS6KA2 RPS7 RSAD2 RSRP1 RTKN2 RTN1 RTP4 RUMY1 RWDD2A RXRG S100A1 S100A10 S100A11 S100A4 S100A6 S100A8 S100A9 S1PR1 S1PR4 S1PR5 SAG SAMD9L SAP30 SAR1B SAXO6 SAYSD1 SCNN1A SCOC SCUBE1 SDC3 SDHAF1 SDHAF2 SDHAF3 SEC11C SEC23IP SEC61B SEC61G SELENOF SELL SEM1 SEMA4G SEMA6D SERPINB10 SERPINE1 SESTD1 SETBP1 SETD4 SF3B6 SFXN4 SGK1 SGMS2 SGSH SH3BGRL SH3GL2 SHCBP1L SHISA5 SIGIRR SIGLEC1 SIK1 SLAMF8 SLC13A4 SLC15A3 SLC16A2 SLC22A15 SLC22A17 SLC24A1 SLC25A13 SLC25A24 SLC25A37 SLC28A2 SLC29A4 SLC2A1 SLC2A10 SLC2A12 SLC2A6 SLC35B3 SLC38A7 SLC39A4 SLC43A1 SLC45A3 SLC4A10 SLC4A3 SLC5A10 SLC61A1 SLC7A10 SLC7A4 SLCO1C1 SLFN5 SLPI SMIM10L2A SMIM20 SMIM26 SMIM5 SMS SNAP25 SNCB SNPH SNRNP25 SNRNP70 SNRPD1 SNRPE SNRPG SOCS2 SORL1 SOSTDC1 SP100 SPACA6 SPINT2 SPN SPOCK1 SPP1 SPTSSA SREBF2 SRPK3 SRSF6 SRXN1 SSBP1 ST14 ST8SIA1 ST8SIA6 STAP1 STAT1 STAT4 STEAP1 STK16 STK39 STMN2 STMN3 STOX2 STRIP2 STX11 STX1B STXBP6 SYN1 SYN2 SYNE1 SYNJ2 SYP SYT3 SZRD1 SZT2 TAF1D TAGAP TAGLN3 TANC1 TATDN3 TBC1D10C TBCA TBCE TC2N TCEA2 TEFM TEPSIN TET1 TEX30 TFEC TGDS TGFBR3 TGM2 THBD THNSL1 THOC7 THRB TIA1 TIAM2 TIMELESS TIMM10 TIMM23 TIMM8B TINF2 TJP2 TJP3 TLR2 TM6SF1 TMA7 TMC4 TMEM116 TMEM126A TMEM141 TMEM147 TMEM14C TMEM150A TMEM191C TMEM205 TMEM208 TMEM256 TMEM38A TMEM40 TMEM44 TMEM51 TMEM82 TMEM88 TMOD2 TMSB4X TNF TNFAIP2 TNFRSF17 TNFSF13B TNFSF18 TNFSF8 TNFSF9 TNS1 TOMM5 TOMM7 TOP1 TPBG TPPP3 TPST1 TRA2A TRAF1 TRAF3IP2 TRAK2 TRAPPC2L TREM1 TREML2 TREML4 TRERF1 TRPV4 TRUB1 TSC22D3 TSLP TSPAN17 TSPYL2 TTC32 TTC4 TTC9 TTLL3 TTPAL TTR TUBB2B TUBB4A TUBB6 TUBD1 TULP2 TXK TXN TXNIP TYW5 U2AF2 UBE2B UBE2E2 UBE2QL1 UBE2V2 UBXN7 UCHL1 UCK2 UNC119 UNC5A UPK1B UQCC2 UQCC5 UQCR10 UQCR11 UQCRH UQCRQ URM1 UROS USP18 UXT VANGL1 VAPB VAT1L VAV3 VCAM1 VIM VSNL1 VWA1 WASF1 WDFY4 WDHD1 WDR38 WNK4 WSCD1 XCR1 XKR9 YPEL1 YTHDC2 ZBP1 ZBTB16 ZBTB46 ZC3H12A ZC3H8 ZFAND1 ZFP36 ZFP57 ZFP62 ZFYVE9 ZKSCAN2 ZKSCAN7 ZMYND15 ZNF431 ZNF568 ZNFX1 ZNHIT3 ZSWIM7
Column: LSA-2019-00453_TableS8.xlsx-BaseMean_4_FC_30-name

Genes (33): ADNP ADORA1 BPTF BRDT CD34 CD79B CHST1 CTNNAL1 CX3CR1 DNA2 EMP3 FAM20C FMNL2 GOLGB1 HTRA3 HUWE1 KLF2 LIMD1 MYO1B NINJ1 PDCD1 PEAK1 PKP4 POU5F2 PPFIA4 SERPINF1 SLC1A3 SNAP29 SPEG STX4 TEPSIN VPS13B XCR1
Column: LSA-2019-00453_TableS6.xlsx-DEG_CX3CR1_LPS_MG_LPSOnly_KOvsW-name

Genes (14): ADNP ADORA1 CHST1 CX3CR1 EMP3 FAM20C HTRA3 KLF2 LIMD1 PDCD1 SERPINF1 SNAP29 STX4 XCR1
Column: LSA-2019-00453_TableS6.xlsx-BaseMean_4_FC_30-name

Paper: PMC6892408 (part 1 of 3)
